Source: Rummagene, which extracts columns of genes from supplementary tables. Genes are given as human symbols even where the study used another organism, and not in the table's order.

Genes (8): CCR1, CCR2, CCR3, CCR5, CXCR1, CXCR2, CXCR3, CXCR4
Column: idr-2013-s1-e8.nxml--Chemokine_receptor
Caption: three diagnoses: asymptomatic neurocognitive impairment (ANI), HIV-associated mild neurocognitive disorder (MND), and HAD (Supplementary **Table 1**)  Role of selected chemokines and chemokine receptors in HIV-associated dementiaCXCR1CXCR2CXCR3CXCR4CCR2CCR1CCR5CCR3CR5CX3CR1

Paper: PMC3892625
